Paper: PMC7881165
Gene lists read by software from the paper's tables and supplementary files (Rummagene). Names were converted to human gene symbols, whatever the organism studied; row order is not kept.

Column: bsr-41-bsr20204062.nxml--Hub_gene
Caption: nodes (the detailed information of 14 nodes in the PPI network is described in **Table 1**)  Information regarding hub gene of ADI for lung cancerHIF1ACTNNB1EGFRMYCFOSMAPK8SMAD3ESR1RELANCOA1PIK3CARXRATP53AKT1
Genes (14): ESR1, CTNNB1, HIF1A, AKT1, RXRA, MYC, EGFR, NCOA1, RELA, PIK3CA, TP53, MAPK8, FOS, SMAD3
